Paper: PMC12508482 (part 2 of 2)
Source: Rummagene, which extracts columns of genes from supplementary tables. Genes are given as human symbols even where the study used another organism, and not in the table's order.

Column: 44319_2025_558_MOESM3_ESM.xlsx-Downregulated_genes_Spy-GENE
Genes (2368): DOCK8 RACGAP1 MINDY2 ZFP14 PRMT3 FIBP SIPA1 LIMK1 PRELID3A ALDH3B1 PIP4P2 TSPAN17 RAD17 BRD8 DSC2 NUP43 SRRM3 ATF6B TMEM163 ATM KLC4 SVBP VPS26B ANO8 TRAF7 FHAD1 TM2D2 KCTD21 DNAJC16 SLC30A6 BRI3BP CAMSAP2 KLF16 ZNF785 ARFIP1 ZNF35 UBR2 GAPT HDHD5 DUSP11 HAGH PARN NUDT21 CMTM4 CD84 LTN1 ZNF740 TIMP3 NOXRED1 CD300LF MPG PCDHGC3 ABHD18 CSTF1 ZNF561 GEMIN6 C2CD2 NRIP2 YPEL4 BBS12 POLR3GL APOOL KBTBD7 DOK1 IFFO1 BPNT1 IDH2 ZIK1 CTCF SHCBP1 RNF123 COQ8A SPRYD3 SNRNP25 ZNF343 BRMS1 MRPL35 ALG10 SNAI3 PYCARD ASB13 IARS2 TMPPE TATDN3 TLR8 DRC4 GIT2 ZNF20 SSC4D ZFAND4 GIMAP8 KCNAB1 STRADB RIDA CAB39L ZBED5 ZNF765 ACSF3 LRR1 RGS12 PKIB PEX10 CLOCK C5AR1 DHRS11 BRCC3 FOXJ2 TMLHE TIFAB PRICKLE3 POP7 ANKRD13D JKAMP HPF1 CAB39 DTD2 TCHP LRRC8D FANCE ZNF223 HSD17B4 ARRB1 KATNIP LRP3 STRADA CDK19 FCGR3B TMEM265 PPFIA4 SLC35C1 SPIN4 CTNNBIP1 ARHGAP1 ZNF786 AQR PCGF6 PHTF1 ODAD3 KNSTRN PRX MOSPD3 WWC2 CLCC1 MMUT ATG16L1 PAQR8 LILRA1 SNX20 HRAS SULT1B1 MLANA TRAM2 IKBIP TSN QTRT2 VCF1 TFEB TADA3 ZMYM3 ORC5 DBNDD2 ETAA1 COPS6 DOLPP1 ACP5 SUFU SNX27 ORAI3 ZNF230 CYBC1 PPP1CA EFNA3 CCR2 KBTBD6 FAM114A1 ZBTB6 CYP1A1 ZNF219 FCGRT IGIP AAGAB JDP2 TTC5 GGPS1 SCD MRPL30 NOTCH3 NSD3 DEPDC5 FBXL18 MOSPD2 GMCL1 MAST3 QPCT CDC23 CISD2 TGM5 DHRS7B CD302 WDR5B DHRS4L2 B9D2 ZNF653 RPS6KA1 SLC25A40 PEX6 TRUB1 NBR1 VPS39 ZKSCAN4 GGA2 ARL5A C1GALT1C1 TMIGD3 KANK2 HSD17B7 KCNMB3 RASGRP4 ZNF501 TCEA2 CASD1 GBA1 NUP93 ZNF75D TRAPPC11 RIMBP3 DAG1 ABHD8 MAP3K14 SH2D3C KIAA1586 PUDP UQCR10 ARHGAP27 ZC3H10 TMEM39B TFCP2 PLPPR2 PIP4K2C CORIN ADORA3 SDHAF1 CTSH OR2W3 POLR3B TRIAP1 CDH6 ZDHHC20 MSR1 GRN CD9 VDR SH3BP5L PYGB ITGB5 COG2 PARG MAP3K3 HMGCL POLE KCNJ15 PHTF2 ZNF564 EID1 TELO2 MTNAP1 DTWD2 FAM78A SYT6 EDNRB MFAP3 EDEM3 NFAM1 IDS GAS7 MR1 IFT140 DEF8 ANKH NLRP12 FAM234A FAM199X APBB1IP RNASEL ZW10 BBC3 ALG6 ERAP1 MBD4 MIF4GD ACADS SWAP70 SMARCD2 TXNDC9 CD163 VPS36 PCDH12 GAL3ST4 ADCY7 ARL2 CTIF LTA4H RAP2A C5orf22 UBN2 SEMA4B ATOSB LRRC75A CXXC1 LRRK2 ZMAT5 INPPL1 ZNF572 MED20 CD99L2 XPO1 CMTM1 RNF7 SNX2 FZD2 TOR2A HPS3 GOPC AP2M1 GBGT1 TM7SF3 ARMC7 ME2 INKA2 IMPA2 SLAMF8 EIF4E2 SLC9A6 ZNF17 PTGFRN MANEA GLCE LMAN2L ZNF652 CASTOR1 FBXO4 ACAA2 ECE2 ZNF865 VCAN P2RY11 MTRF1 GAA TRIM62 ECH1 CLPX NEK9 MAN2B2 CDC40 MTCL2 SCOC MTRES1 GPN3 NRM CTSD KIF1C MAFB TTLL12 FLI1 SCAMP1 RAB3D OGG1 CYP4V2 HSD3B7 MED18 NF2 ZWINT XKR8 ZNF280D LPAR6 L3MBTL1 MRPS18C UTRN ZSCAN26 FREM1 NDUFV3 PTPRO FPR1 BRD3 UHMK1 CHAMP1 PTPA LSM14B GLRX5 TMEM97 ABCC10 POT1 ADRA2A METTL25 ZNF124 ATG4C MORN2 ERLIN2 TANGO2 MARCKSL1 MYCBP RNF170 RWDD4 CSRP1 TMEM169 PRR15 SLC38A9 MCEMP1 TRIM17 SLC22A16 PPM1H MCAT POLD1 UBE2E3 NIPSNAP2 KCTD18 RAB3IL1 POLR3H CCDC142 CDC20 RMI1 FUT7 BRCA1 DTX1 ACAT1 COQ5 ZNF619 SDS OBI1 ACSF2 TXNDC12 F11R AP2A2 HSDL2 CPT1A NINJ2 SNX15 PTDSS2 PACS1 M1AP AURKA LMTK1 C1orf162 GALNT7 SCPEP1 YIPF2 KCTD15 SNAPC3 DDX23 ZNF490 TRNP1 USP45 GALC USP30 ZNF606 ZDHHC7 SNCAIP RAB6A ZNF736 SACM1L HOMEZ PLCG2 ASB16 CPT2 SOWAHD SLC35F6 ARV1 VPS50 DUS2 TSC2 OSTF1 SNAP23 ARPIN GRIN3A ADCK5 MERTK RPUSD3 HRH4 PRKAR2A SLX4 PRR12 FUCA2 SERINC5 WIPF1 SCAMP2 ELP1 NCOR1 USP3 EMC10 CMAS DISC1 MLEC SLC25A22 TMTC2 RFNG GPR34 UBTD1 POMK FAM161B SYNJ2BP SKP2 SASH1 FCHO2 TMCO4 CCNDBP1 CCPG1 PIGS TCP11L1 PAQR4 ZSWIM3 HERC1 ASTE1 POLR3F ZNF497 RTN1 SLC29A4 IFT81 FBXO9 RAD52 SIGLEC11 TMEM92 PTGS1 KLHL13 DERA SLC16A3 ATE1 TMEM192 RPS6KB2 FGL2 TTC9C CDH26 PAAF1 DOCK2 ERCC2 ZSCAN22 KLHL26 CCSAP ARRDC2 HERC3 AVPI1 MRM2 TCEA1 FNTA SIGLEC7 ZNF816 LRRC47 SIDT2 PHC2 SMAD5 NFATC3 ABHD15 TIGD1 ERAP2 ARID1A GLUL FANCM MBOAT7 TTC8 TXNDC17 ZNF813 LNX2 AP3M1 UCP2 ARHGAP19 YWHAH MTM1 ACTL6A SERGEF AIF1 RBM12B BICRAL ULK3 ZFYVE19 EIF2AK1 SLC46A2 WAS HS2ST1 SLC25A11 NAT1 RFK TMT1A TRAPPC12 MYCL MTX1 CEACAM21 ZNF182 GPATCH11 CFAP184 KCNC3 ZNF768 UMPS LPAR5 WDR77 OMG CTDSPL2 RAB40C ZNF708 PHKB ACAD8 MPEG1 ASGR1 PTGDR2 AP1B1 PEX11A SMARCAD1 LRRC27 EIF2AK4 TAB1 COA5 C3orf62 ZNF790 THYN1 DDX28 ZNF117 KAT14 VTA1 SLC45A3 SLC12A4 MICAL2 RMDN2 ANKRD27 INTS8 ST14 SAE1 SLC7A8 AGPAT1 SH3BP4 RPA1 YTHDC2 RNPEP SLC27A4 VIPR1 MGAT3 DUSP18 G6PC3 UFL1 NISCH NHERF2 PMVK ZWILCH CPA3 GASK1B ZNF658 L3MBTL2 CCDC134 TRIM37 TMEM141 PIGM COL23A1 ZNF449 MILR1 FPR3 KLHDC7A TXNL4A DAGLB PLPBP HEYL CRISPLD2 YAE1 STK38L ZNF500 SLFN11 SLCO4C1 BICD2 ZNF197 EIF2B4 ZNF25 SLC25A20 ITGB4 SNX18 SLC35E4 CCDC68 IQSEC2 SLC35B4 NSL1 TRIM23 MAST1 PARS2 TMEM167A CALM2 CHMP3 ARHGAP18 CYTH4 SMARCAL1 LZIC ANKRD44 TMEM170B GLB1L PIK3R2 DHX33 C6orf89 ENTREP3 TMEM168 UNC119B SNX30 ARSD HGF ZNF354A COLQ TLR6 CASP8AP2 A2M TMEM101 FRAT2 TPCN1 RFX2 CTSO STAC3 COX15 FHOD1 PDHB SMAD6 ACAD9 LETM2 DNASE2 XPA CCDC61 KCTD12 LILRA2 WRAP73 MIIP P2RY2 RGS14 PDSS2 NAALAD2 RITA1 TBC1D14 CEBPD YIPF5 SMYD4 VIPAS39 MLST8 ATPAF2 MINK1 ZNF641 SH3BP1 RCN3 COQ9 ABCC3 MTO1 DGKZ KCTD6 PTPN18 PIGN MTHFSD KANK4 PET117 MBP BORCS6 MKRN2 PRKG2 HEXIM1 ZNF404 VPS33A ZSCAN20 MGAT4A SNAP47 SLC25A30 ARHGEF6 HMOX1 PAGR1 ZNF18 NUDT3 ZNF761 TECPR1 APC SNAP29 ZNF614 KLHDC3 RSRC1 CCDC77 DZIP1L ARHGEF18 FAM135A FAM220A TASOR ZNF37A SASS6 ATG9A PRKDC GNA14 NRG1 C18orf54 MPC1 PHOSPHO1 EHMT2 TMEM121B DCP1B ABCG1 HS3ST1 PYGO2 TSNAX HFE UBL4A MINDY1 ALDH6A1 NUP133 HDAC8 CXCR2 PKP4 ZNF57 SLC35E2B MBLAC1 TIPE2 NFE2 GIN1 CLEC4F TGFBR2 NACC2 SNX24 MCUB TPRG1L PPP2R5D GAS2L1 AASDH ZNF503 LYL1 PDK3 C3AR1 PLA2G15 SENP8 IDE ABCB10 MTFR1L EFNA4 ARL3 DISP1 CYP24A1 VPS16 ELMOD3 RECK GPR82 CRYL1 TIGD2 RYR1 IL5RA SCRIB ZBTB47 CRTC3 ANO10 ALDH16A1 TYRO3 NAPEPLD SMUG1 WDCP ZBTB7B ANKRD50 MSRB2 KCNAB2 PAQR5 HTRA1 NCBP3 NHSL2 SLC30A1 DPAGT1 MBTD1 INPP5D RTL10 SNX14 IMPDH1 ZMYND10 TMTC3 POLR2I CEP44 C22orf39 ZNF555 IPO8 TMEM260 GFOD2 RFXAP CNOT10 PSKH1 MEGF9 ARMCX5 STYX COA7 PLD2 NCKIPSD SHTN1 DOK2 FBXL4 BAG4 TAF5 FAM219A TMTC4 NCEH1 ZNF260 FECH SFXN5 TTC14 APEH EPHB3 TOM1L2 ZBTB44 NPL RASSF7 TGFBR1 CCDC9B SSNA1 G2E3 STS DHX29 ZNF699 CMTR2 CPOX TBC1D2 NECTIN4 RNASEH2A TMEM186 RNF217 CD36 ATAD5 SPTSSA PXN HEATR5A OTULINL KLHL8 MYO5A OSGEP PRR33 NCAPD2 DBR1 CCDC112 SKI MTERF1 XPO4 NEK6 DRAM2 STK32C MRTFB ZNF28 TGM2 CILK1 TMEM184C SPHK2 GID4 GPAM OLFML2B FCER1A ITPK1 CTR9 ZNF691 ZNF77 RIMS3 SSBP3 HSD17B10 NFIX NOTCH4 GUF1 NAALADL1 SREK1IP1 RTL5 MAPRE3 ECT2 ABHD12 LYPLAL1 ZNF700 SNX11 ZNF234 NAIF1 TRAPPC2L PSEN2 MAP3K2 NAIP FUCA1 QNG1 ABHD3 CDIPT VTI1B ATF5 SCIMP PLXNB2 RNASE1 TUSC2 ARHGAP30 ZNF70 SEMA4G ZNF283 ZNF879 MTREX SMC1A CDK8 RNF187 ESYT1 ZNF467 GGCX TGFBI CST6 MSANTD4 NRBF2 PMS2 RASA1 ZNF710 HPSE ANKRD61 ENOX2 KLHL22 TBC1D2B ADAM28 PPP1R7 ATMIN BRF2 MMP2 ITGB2 TMEM50B PPP1R16A ABHD10 MLXIP INCA1 ZSCAN25 NIBAN2 AGPAT2 ZNF213 EPHB6 LDB1 ANOS1 AP2A1 TEX261 AP1S1 SYK SLC25A39 CSF1R NFRKB PURA OTUD6B TRIOBP ACOT11 VAT1 RASA4 SELENON FRAT1 RMND5A HTR1B C2CD3 USP22 SNX17 RTN3 DUSP7 LPCAT2 NYNRIN RRAS TUBGCP3 ZNF780A LRFN4 RPP30 XPO7 PTPDC1 HPS6 PARP2 HTT PSMG3 FAR1 ACSS2 MAPK9 CORO2A NUP155 APOC2 HYAL2 LAMTOR2 PRRC1 UBE2G1 PARVG SLC16A5 SLC38A10 NUDCD3 TICAM2 ADD3 CALM3 ANTKMT NICOL1 ENG ZKSCAN3 ZNF491 CALCOCO1 CYSLTR2 PSMB10 MFSD6 MGST1 MIS18BP1 PRDX3 DPY19L1 ACADSB EPB41 PCMTD2 SGK3 MAPK8IP2 NEURL1B SCARB1 ALS2 SLC35B3 RDH12 TLR4 USP46 ZNF69 ANXA4 PREPL PIP4K2B KLHDC10 FAM89B DYNLL1 APAF1 SIRPB1 PLXND1 TBCD ZNF649 SLC25A46 KRABD3 ORMDL1 ERCC5 CIBAR1 RCN2 MFSD8 CERKL COLGALT1 MAP2K5 AKR7A2 EVI2A DNAAF9 TDO2 RABL6 PLEK2 FASTKD1 DET1 ALDH3A2 KIAA2013 DPY30 TNFRSF11A PRAM1 ROGDI ZNF823 TNFSF12 SUN2 CLEC10A ANAPC13 WASHC5 RPUSD1 MTMR12 DICER1 NDUFB10 RHOT1 CEPT1 COMMD8 MEF2C UGGT2 PDK4 TMEM134 APH1B PIN1 CYB561D2 FAM120B PREX1 CCHCR1 AFF2 ZNF440 SPATA33 EEF1AKMT1 GPR160 ASPNAT DIS3L TPRN PEAK3 PPIL2 MTIF3 HENMT1 PKN1 EXTL3 VPS8 MKNK1 PIGC ZNF717 NR2F6 B4GALT7 DHRS9 SGPL1 OSBPL5 TEP1 CCDC28A ORAI2 SIPA1L2 ASB7 ESRP2 RASSF2 STX7 NUP85 IL17RC AASDHPPT INTS7 TMEM102 XXYLT1 SWSAP1 C5orf24 RIPK3 KCNE3 ERMAP TTLL1 OXER1 BCL2L12 CR1 GZF1 ALDH2 CPPED1 SLC36A1 SPCS3 TMEM9B NDUFA8 ARMC6 GPATCH1 PLXDC2 MEAK7 TSR3 GNAI2 PARL C11orf24 ARHGAP35 NCKAP5L ARVCF TM6SF1 CRYBG3 BBS4 SMG8 PPCS TNRC6A RAP2B ZNF74 FABP4 GRK3 SMIM15 CLN6 INCENP MARVELD1 IRF2BP2 SKA2 NDST1 TAF6 INSR SEC22A SAC3D1 ZNF615 SLC23A2 PTER RPS27L DNASE1 KIAA0753 TMEM51 RFC5 FCGR1A TACC3 SERINC2 EFTUD2 RAB11FIP4 UQCRC1 PTPN21 S1PR2 DNAL4 ACP2 FAAP24 ENHO SH3TC1 CAT KCTD5 NHLRC3 LZTR1 MIGA1 COX18 COMMD10 FLYWCH2 KCNK6 TMEM203 PGBD5 CLEC5A ARNT CKAP5 NHLRC4 TIPE1 HDAC5 PRR11 C10orf88 ZNF799 ANG MAML3 FIG4 DNAJC13 BLVRB GLMP ELAC2 PFKFB4 C15orf62 USP4 PEX2 KLF1 USP5 PPP1R3D CALML4 SOCS6 TMEM129 UGT2B11 NLRC4 PPT1 BBS1 KCNJ10 FCN1 DBP ZNF624 JRK TRIM66 ANGEL2 MAN1B1 SYT11 ELMOD2 TMX3 UFSP2 NCK1 FGF11 MCM3AP PCYOX1 ZNF862 VSIR ANKRD13A ITGAE ACBD5 ENTPD1 C11orf21 ZNF850 SNRNP40 SC5D SLC8A1 BLOC1S5 JPT1 BTBD8 CARD9 ANAPC7 C14orf93 HACL1 PCOLCE2 NARS1 RANBP6 ADAM15 ZNF225 BANF1 ASH2L POLD4 CDPF1 RIOK2 MFNG SUOX CHCHD4 GLB1 ACAP2 ZNF747 MRPS34 SSH3 POLG2 ABHD2 MYPOP RAP1GDS1 DLEU7 CD1D TADA2B IFNGR1 NUDT9 MEA1 CEBPA TWF2 CEP89 DNAJC17 RAB42 CMKLR1 GTPBP10 WWP1 ZBTB3 ZBTB14 TMEM144 DDI2 GCNT1 LRRC57 ASB8 SLC35A3 ARMCX2 TAOK2 EPHB2 CBFA2T2 TYW2 IFT70A TXNRD2 ZFYVE21 POMGNT2 KDM1B TMED8 SLC4A1AP FGD4 INO80E IL1RAP ZNF613 JOSD2 RWDD3 ERMARD TMEM86A NUDT16 ZNF517 SRR SSH2 ZNF845 EVI5L THOC3 TBC1D31 THSD7A SLC24A3 PDPN PLD3 VPS13C CNNM3 PLBD1 WWC3 TAX1BP3 TRERF1 CYRIB MAST2 MFSD1 NLRX1 CAMK1 APOC1 HSPA14 XKR7 UGGT1 SLC25A35 HEATR3 DEMA1 GPR65 CLP1 GSKIP USF1 PTRH1 RFT1 CD300C CD180 SLC46A3 DAPK2 LINGO3 HERC2 MARF1 TAF1 RTCA PGM2 INAFM2 ZMPSTE24 CFAP251 ACOT8 CLPB ZNF772 DHX57 PUS7L VPS52 GNL3L GET1 ZNF565 PDK2 C2CD2L CNEP1R1 TANGO6 OPRL1 SLC26A6 PXMP4 C1orf74 HNMT PRSS36 SLC66A3 SLC35A1 RNASE6 ZNF362 ENC1 NEU3 FLVCR2 SLC2A13 FCGR3A NAGA DGCR8 IMPACT DPYSL2 FAM234B AMPD2 GPX1 RXRA DCTN1 IRAK4 CRAT RPS6KA4 MRO AGPAT5 CPSF2 ZCCHC24 SLC16A13 GATB CBX1 F2RL1 SERAC1 NEK4 TAF12 SMIM7 TREM2 ACAD10 ZNF45 GAPVD1 SIRPB2 DFFB SIMC1 GFM2 EVI5 ZFP36L2 ZNF470 NUDT18 ZNF559 WFS1 VSIG4 PIGF ALDH1B1 GPS1 KLHL11 SHMT1 METTL18 RGS19 CA8 TK2 GYG1 SIRPD CEP76 C5AR2 LASP1 TEX264 GRIN2D EXOC3 CRLF3 TPST1 ZNF468 CCDC149 MYO1F VKORC1L1 TP53INP1 COG6 FOXO4 MARCHF2 TMOD4 C1orf174 RNF20 CBFA2T3 SPA17 ORC3 ZNF169 PPM1M ZYX PGP OCEL1 GALNT10 ZNF345 ABHD11 ATXN10 SENP7 RPS6KA2 ACVRL1 CLSTN1 SLC39A3 ABITRAM RFC3 DHRS4 SEMA6C ZMAT3 DUSP23 CLCN1 PPP1CC SUMO3 RETREG2 NADK2 ZDHHC12 TEFM QTGAL CEP57L1 MIMS2 FITM2 NELFB CYB561D1 ZNF385A WDR37 KIF24 CENPQ ENKD1 MTHFR BMF ZNF616 RSAD1 TBC1D9B CRYGS CSK GPR162 ANKS3 UNC13B GPX7 REEP4 ATAD2 VWA5A GPBAR1 NMRAL1 UBXN10 SLC27A1 CCDC170 ZNF341 TGFBRAP1 SANBR VPS45 ZNF324B OLFM1 STIM2 PMFBP1 S100A9 SASH3 RASAL1 GFUS STX6 FGD5 DENND11 ARAP3 NNT CBX2 IER5L ZNF446 EEPD1 KIF13A NFS1 SLFN12 P3H1 C6orf163 CBL ERCC4 PICK1 NOMO3 ZYG11B RCBTB1 ALG12 RETREG3 DCLRE1B NFXL1 CDADC1 COA3 ZNF763 RBM41 RMDN1 CAPN1 GTF3C1 EME2 ARG2 LNPK TTC1 CSTF2 BLTP2 OSGEPL1 ZNF155 PTPRH CDKN1C CAMTA2 ERP27 TEF FIRRM NCKAP1L GTF2H5 GLT8D1 XPC CEP104 CIAO2A B3GALNT1 ZSCAN29 ZNF792 ASCC3 CSE1L TOPBP1 OSBPL11 MKKS RAB11FIP2 NCF4 FCRLB PITPNM1 TEX101 BRICD5 ZNF180 ARHGAP11A EPOR CDC25B NUP37 RNF41 CLCN4 WDR89 TMEM154 SCRN3 NDRG3 CHEK2 FAM131B TIMM21 WBP1L CALHM3 EXD2 ACOX1 MAPK3 LSM12 PLEC TNFRSF17 HCLS1 BIN2 TMEM179B GDE1 MNDA BKGD P2RY13 ATP10D SPRED1 ZNF573 FYB1 ZNF846 CEP162 TRMT2B DDX20 BTBD10 TAF9B ATPAF1 SLC37A2 KIAA1143 TPRKB EPHX3 SIGLEC9 THOC5 RDH11 NOTCH1 POC1A TSHZ3 PLPP7 USP1 LIX1L ATP6V0A1 LYZ PNPLA6 CX3CR1 ZNF576 ZNF530 RAB33B MAVS IFT54 NXPE3 MARCHF1 PIP4K2A VASH1 NSD1 PAQR3 NAPRT AGO4 MRFAP1L1 VPS41 TEX2 BROX CXCR4 LIPA ARL11 APEX2 MPV17L2 CORO1B ZNF784 FAM120A CALHM2 ERI1 ATP7B NUBP2 RBL2 SCLY RIOX2 CARD6 NTPCR VWF VIRMA C2orf68 LIN9 STK11IP UNC13D GDPD1 RAB4A TIMP2 HGH1 ZNF226 ZNF724 SKAP2 CBY1 LAPTM5 ZNF518A FN1 POLR3K RNF166 HAVCR2 ZDHHC3 ZNF175 NUDT12 FAM217B PGPEP1 MON1A TMEM250 ALKBH4 PELI3 CETN3 RMND5B STIM1 TMEM128 DCPH1 CD101 MIEF2 UBAC1 MRPS26 WDR53 KATNB1 CBR4 EAPP CKLF KIAA0930 BTK ADAP2 NMNAT1 MAP10 PFKFB2 OLFML3 HYLS1 SCO1 DGCR6L ABL1 HMGN2 BST1 PCTP RAD9B ZNF764 GOLM2 TIGD3 INPP4A AMDHD1 RPP25 HASPIN CYP2S1 NFIC APMAP MRE11 SAP30 NUDT15 PREP UBL7 TLR9 PPIP5K2 SLC22A15 PPP1R9B FGD6 IL12RB1 PCNA TTC31 ITGAL HIBADH TBCEL SSBP4 TBCE KRABD2 PPP2R5E ZNF585A GDPD3 LIMD1 COMMD2 TMEM106B ZFP36L1 B3GNT8 SETD3 ELOVL1 AGGF1 ARMC1 SLC68A1 KIAA0825 PDE1B ANGPT2 PYGL KCNK13 IQCE ERI2 RIN1 LETM1 TPST2 ZDHHC2 ISCA2 ZMYND11 S100A8 SCAP TNRC6B MAZ WDR81 KDM2B SPIN1 COG8 CNR2 TTC9 CC2D1A FSAF1 EDEM2 TLR1 CYP27A1 DHX32 ST6GAL2 SORL1 COPG2 MYCN PACRGL CTNND1 PXK KIAA1614 EXOC1 CERS2 COG4 CIAO3 ARPC1B PDIK1L LBR CSPG4 POLD3 AGO1 GALK1 TXNDC15 MAPK14 CCDC125 ZNF436 CDAN1 ZNF441 SLCO2B1 MRPL57 NUTM2D TMEM87B SPG21 AP5S1 SLC35A5 ZNF888 PGGT1B TRIM65 TBXAS1 PLSCR3 SPOPL ZNF358 FRY ZNF320 NEDD9 CCDC126 ING4 ZNF211 SYNJ1 DOCK10 SIGLEC12 GOLGA1 SLBP CD163L1 YIPF4 GIT1 SHPK ZNF473 KLF13 SHLD3 PDE6D SETD7 APPL2 PPM1L ARRB2 OR6K3 ZNF689 GLT1D1 REPS2 SDC3 UBTF LTBP2 XRCC1 PLCD3 ZNF605 TNFRSF1A MRPL40 ZNF227 DSTYK ZNF546 PTTG1IP ASRGL1 TMCO6 SLC60A2 NHEJ1 CYBRD1 PTPN9 NAGS NUP214 MTIF2 RAB5IF API5 CORO1A CD14 GALNS HDAC1 FAM174A MCM9 INIP LMBRD2 DOP1B TBL2 ZNF585B ACTB RNF135 BORA DLG4 ABI3 FOXN3 MOB3A DCAF12 CRACDL ITM2B ZNF93 STARD13 PIN4 CFAP119 TMEM209 CIZ1 TMEM45B LSP1 PALD1 SFXN3 CEBPE KLF11 LPGAT1 TIPE3 ATRN LRRC25 FAM13A PFN1 MBLAC2 NDUFAF1 ZNF630 BTRC CHST13 RNPEPL1 ZMYM1 PCCB MRS2 ANAPC4 BACE1 UBXN2B CPNE2 FBXO45 TTBK2 GALK2 CD207 GNGT2 CD244 NSDHL MRPL58 H3C4 ZNF205 CNOT7 CCS UBR3 LDLRAP1 MAPKBP1 ATP13A2 SLC25A19 ZNF627 SLC29A3 UCP3 SLF2 PUSL1 PIGO ZBTB37 NPR3 CCDC39 CARNMT1 KDM4A ADAM10 NAGLU STYXL1 PROC EVI2B QSER1 TRIM8 GTF2E1 AKAP11 ZNF484 TXNIP SLC19A1 NT5DC2 NCAPG2 GRAMD1C IDH1 CRIPT VPS35L ZBED8 TMEM94 RAB39A BAD DHX35 DARS2 ZNF81 OGFOD2 PHOSPHO2 RB1 ZNF106 ABCG2 PNPO GTF2H2 HDAC3 ALOX5 DHRS3 CDH5 SGO2 TADA2A ZNF224 PRIMPOL ZNF432 RAB7B WIPI2 MTOR PPP1R8 ZNF780B ZNF692 MAPKAPK3 ALAD LSM6 NAGPA TMEM150A FAM219B SIGLEC16 ANXA9 EFCAB11 BCKDHA FOXP4 ZFP69 PPP1R12B MLYCD GPRIN3 COTL1 C19orf47 ANKRD42 SLC40A1 ZNF133 TBC1D24 GRK2 TBCC PROCR PRR14L ICMT SPAST LIPT1 AGPS FGD1 C16orf54 RASAL3 BTBD3 PRUNE2 TCEANC2 CKAP2 CLTCL1 CLDN7 USP21 TST CDC123 FPGT LACC1 ATG16L2 ZNF235 PECAM1 ATPSCKMT SIGMAR1 METTL17 NUDT16L1 PHETA2 CDK5 KIAA0513 C3orf80 RCOR3 RBAK SLC2A8 RAI14 RNF130 COG7 ID3 NHS SMC2 RHOBTB2 MRPL43 FADD A4GALT THBS2 PRKACA GNPAT CENPB RAP1A DNASE1L1 MRPL13 SERP2 CEP192 SCAMP4 ERMP1 NDRG2 ZSWIM9 GXYLT1 DNMT1 CENPX ITFG1 REEP3 PRADC1 PHF23 MEX3B FBXO41 SNX13 AMMECR1 CRTC1 SAMM50 ARHGEF40 PRPSAP2 VAMP8 RCBTB2 BMP2K PLEKHO2 TMT1B OPHN1 LRRC4 TNS1 FNDC10 ARHGAP6 XRCC4 PHKG2 LMO7 DPP8 ANKRD55 BRD3OS TLN2 EOLA1 PRKAB2 STK38 HACD2 SNAPC2 DCAF17 ZNF524 IPO13 AHCYL2 MTMR7 PLOD1 FAHD1 ANKS1A CLTB TMEM164 ZNF701 PTAR1 AP5M1 SPOP SLC12A9 TCAIM TOR1AIP1 GABPB2 MRPL19 LRRK1 TNRC18 BRAT1 ABCD3 E2F2 ARHGDIB EIF2B1 LRRC45 PLPP6 ZNF71 ZNF808 CRYBB1 SETDB1 SDHAF4 ASCC2 PSRC1 HHEX RNF214 PLCB3 TARS2 KLHL20 TMEM81 SHPRH RBM4B IL17RA KLHL30 FBXO25 BCL7C SUV39H1 FFAR4 SNTB2 DNAJB14 DOK3 CTTNBP2 UBE4B GTF2H2C NATD1 CAMKK1 DEPTOR ATP7A MGME1 CYBB NUP42 ECHS1 GLRX CDCA8 FZD1 RNASE4 SESN1 CASS4 NIF3L1 NABP2 FAM114A2 ZNF696 BCAP29 TBC1D16 UNC5B KCTD17 ATG4A MIA2 DNMBP LRP1 THAP8 SEMA6B ZNF443 ZFP3 MIGA2 KLHDC8B DBT THAP11 TFAP2E ZNF675 YPEL3 CTDSP2 MED22 PINK1 CIPC HAUS1 PEX11B GRAMD4 DYRK2 EIF4EBP2 IFI30 PDGFRB SUGT1 ZNF174 TRAPPC13 LAT2 TRIM64B CCDC13 TRPM6 PCBD2 GPSM2 OMA1 GLG1 PPP1R21 LMBRD1 IL13RA1 PPM1F TESK2 HEXB NEURL4 PDS5B GTF3C2 HDAC4 GLE1 ZSCAN32 AP2S1 FAM168A CEP152 SLC22A5 C2orf81 FHL3 PGBD2 ZNF2 CLCN3

Column: 44319_2025_558_MOESM4_ESM.xlsx-Upregulated_genes_MVs-Unnamed_7
Genes (511): CGN ADAMDEC1 CCDC184 ADM2 RIGI EI24 AFG2B GPR156 ETS2 TMOD1 BASP1 PLAUR IFIT2 GADD45B SGTB TP53BP2 CHAC1 ADORA2A CBR3 ETV3L NFKB1 ZFP36 FEZ1 RETREG1 MLLT6 SLC7A5 NFKBIZ MAFF NOCT SLC7A2 NIPAL4 ANKRD33B MYC CSF3 C11orf96 DDX21 IRGQ SYNGR3 IGFBP3 CXCL5 RAP2C CCL13 SPRR2D RNF19B NANOS1 GBP2 PIK3AP1 TMEM171 NLRP3 KIAA1217 TP63 TNFRSF9 SIX5 APOL3 IL18 ABHD17C PHLDA1 BID MGLL INHBA CDC42EP5 SCN8A RFTN1 IRS1 NFE2L2 CXCL13 SIK1 NCF1 SAMD14 GEM MSC IL21R CRIM1 KYNU RELB AMOTL2 ANKRD1 CDC42EP2 GJB2 TNC NEURL3 FAM124A CCL3L3 ATF3 TNFSF9 IL17C SPSB1 CCL5 FFAR1 CXCL3 DNAAF1 PLPP3 DNAJB5 CITED4 LRRC32 GBA3 MX1 IRAK2 CCL8 TNIP3 OSGIN1 SERPINB2 FCRL5 CD80 ZC3H12C GBP4 TMEM217 GPR157 NINJ1 TFAP2A MARCKS PLK3 SLC2A3 PIM3 PSTPIP2 TMPRSS11A RIPOR3 MCOLN2 TNFRSF4 HCN4 SRFBP1 EDN1 SLC2A6 NKX3-1 GBP1 NFAT5 SRC CDKN2B NKD2 ZBTB46 ENPP2 TNFRSF11B TP53INP2 BCL6 EHD1 MEFV ICAM1 SPATC1 CXorf65 PDGFB TLNRD1 SPATA13 PEAK1 KCNG1 CFB FUT4 SPRED3 SDC4 MID2 TNFAIP2 TGFBR3 RRAS2 SGPP2 PPP1R17 PLEKHA4 INSIG1 ZNF697 LRIG1 CDK6 CH25H HMGCS1 DOT1L RASL11A RASGEF1B OPRK1 SLC7A11 CCNL1 CCM2L PLAGL2 GCKR CD274 BTG2 IFNB1 SLC25A48 CA2 ACVR2A RNF144B ASAP2 EPHA4 IFNGR2 B4GALT1 PELI1 DUSP5 HCAR3 CD44 OLR1 TFRC C2CD4A CD83 ACOD1 SLIT2 NAMPT CD69 NRIP3 CCDC85A CXCL6 ADPRH EPSTI1 ATF5 BATF NFKBIA RPA4 FAT1 IL18R1 HIVEP2 CYB5R2 CCR7 PI4K2B SERPINA9 WTAP CSRNP1 SLC2A1 URB2 FRMD7 SGK1 TNFRSF18 HAMP ACSL1 RGS16 VEPH1 SH2D3A CCL2 PKIG CCL3 LINGO1 VASP KNDC1 TNFSF18 CALCRL PTP4A3 NFKB2 PHF24 KCND3 CXCL11 PPP1R15A TNF ETV5 TNFSF15 PDSS1 ZSWIM4 SWAP70 CXCL8 CACNG4 LSS PIM1 NR4A3 IL15RA IL1B NFE2L3 IL7R KCNA3 IRX5 CPEB3 HS3ST3A1 GPR42 THBS1 IL32 PDE4B ASTL XIRP1 TIAM2 SLC1A2 ISG15 TCF7L2 NBPF19 AKAP19 GCH1 SYNPO2 USP12 ARHGAP31 IFIH1 TRAF3 FFAR2 DRAM1 PTGER2 SERPINE2 IL18RAP FMNL3 HELZ2 OLIG1 RRAD RHOU PRR5 ADM EGR2 PXDC1 PTGER4 SAMTOR CFAP161 IL2RA TRIM36 BIRC3 BMP2 TAF4B PLAT PHLDA2 HEY1 HIVEP1 LHX2 OASL ABTB2 TRIB1 HS3ST3B1 BTBD19 CILP2 PPIF PCDH9 DUSP2 PPRC1 CHST7 TNIP1 CFLAR BACH1 PANX1 IL36G EFNA1 TTBK1 FOSL1 ACSL4 AQP9 BTG3 UBE2Z FCAMR PDGFA ECE1 CLEC4D NUAK1 DDIT4 GPRC5B TNFAIP6 CCL20 PFKFB3 UPB1 CD40 CYP7A1 TENT5C NCR3LG1 TNFAIP3 OPTN ADRA1B IL6 SLC1A3 DNAJA1 RND1 IL1RN SLCO4A1 ZBTB10 NRARP HCAR2 UGCG CXCL12 SLC7A1 C22orf42 TFAP2C DNAJB4 RIPK2 SOD2 PPP4R4 WWC1 OAS3 MFSD2A MTF1 TIFAB UXS1 LRP12 ISM1 MX2 ELOVL7 C1QTNF1 SLC8A3 TNFAIP8 PBX4 GBP5 GPR37 YRDC FLT1 NR4A1 TLCD3A FHIP1A APOBEC3A OR2B11 SEMA3C HIC1 IFIT3 ARRDC4 EIF1B OSGIN2 IL4I1 CCND1 ARNT2 SLC39A8 HAPLN3 OAS2 N4BP3 CSF1 POLR1F FST REL MGAM2 HES1 KCNJ2 MACC1 PIM2 TICAM1 B4GALT5 DLL1 PRRX1 UBE2QL1 MCTP2 IRF7 LAMP3 EBI3 ITGB8 CCL7 PI3 CASP5 CCL4L2 TPPP MAP3K8 SLC12A7 EGR3 E2F7 DLL4 SLC4A4 LACC1 EGR1 CLCA2 GPR84 TSLP LGALSL CMPK2 EID3 ZHX2 MOB3C GAS1 DMWD PTX3 HILPDA TNIP2 SLC41A2 APCDD1 NOP16 FOXD1 LRG1 DLC1 PTGES AREG SLC30A4-AS1 GBP3 CAMK2A SMCO4 BCL2A1 SOCS1 KANK1 NEDD9 CD34 TPD52 CHST2 SAMSN1 AHR RND3 DGKH FJX1 GCNT4 CCNJL TMEM64 PLXNA1 SPRR2A CFAP46 TRAF1 FFAR3 GRHL1 SLAMF7 IL12B KMO CCL4 OTUD1 DUSP8 F3 HIVEP3 SOCS3 SLC25A33 AK4 TNFSF14 BCO2 TWNK PNRC1 TRIP10 RAP1B DUSP16 PTPN1 MARCHF5 ICOSLG MAFB NTN1 GPC4 TFPI2 LARP6 NIBAN1 TMEM88 PLPP1 CCL1 TNNI1 CXCL10 ZC3H12A STX11 SERPINB9 AMPD3 CXCL9 LTA PLEK

Column: 44319_2025_558_MOESM4_ESM.xlsx-Downregulated_genes_MVs-Unnamed_7
Genes (178): PTGDR2 HCN2 SNAI3 MC1R IER5L PROC FAM117B CBX8 RUNX2 ARSK RIN3 GDPD1 CD244 PSRC1 SNPH ANGPT1 PMP22 GIMAP4 TLR3 SLC7A8 CD248 NR3C2 ZNF391 ELK3 FAM78A RHOBTB1 B4GAT1 C5AR2 FUT2 GRAMD1B TAL1 MAGEF1 ZNF395 C16orf54 YPEL4 CISH MTUS1 GPR55 P2RY13 GNAL ADRB1 CEP295NL CD2 CXCR2 TSC22D3 LPAR5 DHRS9 FAM53B SCIMP ZFP69 RARA LASP1NB ZCCHC24 FAM13A RIMBP3 P2RY12 SLC46A1 SELPLG MBNL2 PIK3IP1 OTULINL STARD13 SMAD6 SOWAHD C11orf52 IGSF22 ZNF554 MIS18BP1 EHD3 EPHB3 CLEC12B ZNF233 PGBD5 RNF166 MLLT3 FAXDC2 OPRL1 HHEX ASCL1 CASS4 SLC46A3 ADAMTS15 ZFP36L2 SLC22A15 ZNF366 ZKSCAN3 CD300LB MPZL3 DLX3 CCR2 SLAMF6 DBP ARL11 NHLRC4 ZNF625 UBXN10 ST3GAL5 GUCY1A1 C12orf42 DEMA1 THBD RTN4RL1 PDE7B RAB3A FCGR2C ZNF816 VSIR PCDH18 KLHL30 ADORA3 CASTOR1 CEBPE GIMAP1 PFKFB2 SLC40A1 FGFR2 PEAK3 SLA KLHDC8B CD1D CCDC9B GIMAP2 S1PR1 FZD2 CD300A FAM110B KIAA0408 TMCC2 KLHDC7A ANXA2R CCDC121 ZKSCAN4 NFE2 PLEKHG3 RNF125 EFCAB7 LINGO3 KCNJ5 LPAR6 AVPI1 APOL4 IL16 PRCD DUSP7 TMEM204 NHSL2 PRR33 SPTLC2 POFUT3 ZNF30 GIMAP6 GPRIN3 IRF2BP2 ARHGEF3 ZNF652 DHCR24 FAM131B GIMAP7 OXER1 TEX2 RGS14 INKA1 CCDC152 SDS NUAK2 NLRC4 ID3 PCDH12 DEPTOR OSGEPL1 GIMAP5 HYAL1 FGD4 FAM217B SPECC1 HRH1 RGS4 PAX9

Column: 44319_2025_558_MOESM4_ESM.xlsx-Upregulated_genes_Spy-Unnamed_7
Genes (643): MMP12 LRP12 DKK2 XAF1 GPR84 PLAUR NFAT5 IL7R PNPT1 IRAK2 BTG3 CRIM1 IL1RN DNAAF1 PTP4A1 GADD45B GLS MIX23 ATP13A3 CYB5R2 METTL1 GOLT1B GPC4 BCL2A1 TNFSF10 SLC25A48 XIRP1 ZC3H12C GNG10 KBTBD8 OTUD1 CCL4L2 MAP3K7CL BATF3 FFAR2 APOL2 FUT4 CMPK2 GTPBP4 TRIM36 TMTC3 ZFYVE16 RAB8B TNFRSF18 SAMD9 DUSP2 NOP58 SERPINE2 RGS1 TSLP ANKRD22 AK6 IDI1 MSC C21orf91 SRP9 IL6 BCO2 LACTB IFIT3 EIF5B FAS BATF2 TENT5C NMI CLEC4D IL36G PALM2AKAP2 SWAP70 ETV3L SGPP2 TAF13 SAMTOR ZNF107 STAT4 NEXN ABHD17C MAFB GBP3 SLC39A8 EPHA4 SLCO4A1 SPATA13 CCL5 ESF1 SDC4 FOSL1 BID CHAC1 STX11 KRR1 BLZF1 FCRL5 ANGPTL4 TAF4B FOXC1 PTGER2 COPS2 GBP4 BNIP3 IL33 IL18R1 CPEB3 BIRC3 CD40 DUSP5 CCDC85A CXCL8 TRIM21 CXCL11 FST GPR156 MAP3K20 IFIT1 SRP19 FABP5 ZNF267 RIN2 POLR1F ZNF644 NAMPT TFPI2 TFRC PLSCR1 PHACTR1 RND3 ZBTB43 ARL5B NEDD9 GMFB MX2 RAP1B PGAP1 F3 GLMN ARHGAP5 NPIPB5 UBE2QL1 DNAJB4 NIFK GPATCH4 HIVEP1 AFG2B LACC1 OSGIN1 IRF1 SPHK1 CCL3L3 STARD4 SLC2A3 TCF7L2 NT5C3A MMP1 CXCL10 CXCL13 ZCCHC2 SAMSN1 SLC19A2 PNO1 LHX2 RNF144B ZBTB10 SLC7A11 IFI44 OPTN PITPNB MAT2A IL18RAP PPP4R4 EXOSC9 PPM1K CALCRL SAMD9L CYP19A1 CASP5 CD2AP RPF2 BIRC2 IL6ST IRS1 IL1B SLC8A3 HUS1 PANX1 RAB22A CA2 GAREM1 PPIF MACC1 CCDC71L PDSS1 HAPLN3 TASOR2 MAFF USP16 SLC2A14 IFI6 PLAGL2 PPP1R17 THBS1 GEM CEBPZ HERC6 TMEM229B SRFBP1 PPP2R3A PLPP3 LDHAL6B KREMEN1 SP110 PHF24 NCR3LG1 HCAR3 COQ10B UBTD2 NTN1 PDGFA ACOD1 SFPQ MASTL CCL4 CD69 ZC3H12A DTX3L CD226 MAK IL32 PCDH9 HOMER1 NABP1 EIF4E TNFAIP6 MOB3C CGAS TNFRSF11B IL15RA FFAR3 ASAH2B DDX3X MFSD2A IMPA1 PPP1R14C DNAJA1 EIF1AX CNP LGALSL NAB1 RRP15 CDKN2B REL STC2 NOC3L PSTPIP2 CCDC184 QPCT C22orf42 RASGEF1B EGR1 DLC1 GJB2 RIGI PARP12 GSAP CSF3 IFI44L KLF6 AHR PLEKHA4 SNX9 IFIH1 HMGCS1 TRMT10C SOCS1 FEM1C STK38L C11orf96 TNFRSF4 B4GALT5 LTA CCM2L ISG20 SRGN OSGIN2 ALCAM RGS16 ZBP1 IL12B FFAR1 GCNT4 EPSTI1 EID3 GMPR HELZ2 NUDCD1 PRRX1 NFE2L3 LRRC40 DCSTAMP EGR3 UFM1 NKX3-1 SH2D3A NEURL3 SMCO4 DPH3 WTAP TRAF3 INHBA DYNLT3 TTBK1 EIF1B CXCL9 SMN2 SERPINB9 TNF SERPINA9 RPA4 RAP2C SLC35F5 PRR9 CCNL1 NOCT PI4K2B SKIL TICAM1 HAMP CCNC GBP1 MX1 TNFRSF9 NAA15 ITGA2 NOP16 TNFAIP8 SNX10 RSAD2 DDX60L ANKRD12 AQP9 RUBCNL GBP7 HIC1 PIM3 ADM WWC2 UBE2Z TANK NCF1 CDC42EP2 CXCL3 ITGB8 SIK1 PIM2 CLCA2 NFKB2 STBD1 PDCD10 ABTB2 MARCHF5 ACVR2A ATF5 N4BP1 MARCKS CH25H FEZ1 IFIT5 TBK1 DGKH SOD2 RAB5A USP18 HEY1 SLC4A4 IL2RA PIM1 HIVEP2 PTPN12 PPP1R15A UBE2D1 EDN1 TRIB1 SH2D4A HCN4 STAT1 CCR7 NFKBIA PCGF5 VEPH1 SLFN5 NFKB1 TUBB2A TMEM64 IL1RAP SLAMF7 C1GALT1 MCTP1 CD274 RELB GPR42 TDO2 SSB CCL3 SLC2A6 NCOA7 HESX1 PUM3 OAS3 PFKFB3 APOL6 PHLDA1 RRAS2 ARAP2 GPRC5A OPRK1 TFAP2A CXorf65 SLC30A4-AS1 USP53 ERBIN HSH2D OLR1 DNTTIP2 CSF1 BAZ1A IGFBP3 TWF1 MOB4 CCL13 EBI3 FRMD7 APOBEC3A TNFSF14 SPAG1 UAP1 SLC41A2 CHAC2 RTP4 MIMS1 CYCS KYNU EIF2AK2 FLT1 EIF5A2 CCND1 LIFR PSMA3 HS3ST3A1 PTGER4 TNIP3 SLC1A2 SHLD3 AMPD3 SPINK1 MAPK6 CCDC82 DDX21 IDO1 RGCC KIAA1217 CCL7 KCNJ2 ARRDC4 SCYL2 CLDN23 MMP10 ELOVL7 CCL1 NKD1 WSB1 KATNBL1 IL4I1 ICAM1 IL18 ADRA1B GBP5 CCL2 CD164 LTV1 OASL TRAF1 TM4SF1 PARP9 TOR1B OR2B11 IRF7 DCUN1D1 TMEM158 TMED5 CHORDC1 SHFL TIMM17A UGCG GTF2B IRF6 KCNA3 ATP6V1C1 PRKD3 PLEKHG6 CCNJ SGK1 BACH1 EHD1 ZNFX1 CFB SERPINB2 FBXO39 DRAM1 TNC WDR43 PARP14 NRIP3 ZUP1 JPH1 SPSB1 UPB1 CCL8 ETS2 CAPZA2 MCOLN2 C1QTNF1 MAP3K8 GCH1 LAP3 HERC5 ETV5 TRIM5 OAS2 TIPARP PLK3 ERRFI1 LRRC32 TNFAIP2 TNFAIP3 TFAP2C AMIGO2 DDX60 IFNB1 CXCL6 TRIM25 LIG4 EI24 CCL20 CFAP161 SLC7A1 SNX16 C2CD4A DCUN1D3 NFE2L2 TNFSF15 RLIG1 ARHGAP31 CACNA1A AREG SPRR2D RIF1 CLDN4 PDGFRL RIPK2 SLC25A32 MTHFD2L SMTNL1 RNF19A PBX4 PUS7 UBA6 SEMA3C STAP1 ANKRD1 TXNDC9 BASP1 SAT1 ETV7 MCTP2 DLL1 FERMT2 RGL1 VBP1 TAP1 CD83 KANK1 HILPDA RRAD TMEM217 HSPA13 IFITM1 PLAT RASL11A ACSL1 PTP4A3 LRG1 RNF19B ADORA2A RAB39A CDK6 CXCL5 GPR180 MXD1 SLC1A3 RHOBTB3 SPRED3 CD58 TFEC IFT74 TMPRSS11A LAMP3 SLC7A5 HSD11B1 TMEM171 SOCS3 CSRNP1 TGFBR3 PTX3 NFKBIZ DCAF13 ACSL4 STK17A SELENOI CD80 NR4A3 TDRD7 SGTB IFIT2 DAPK2 ADM2 OTUD4 SPRR2A HES4 BMP2 FSD1L ABCE1 FJX1 USP12 EIF3J ATF3 KMO AMOTL2 NIPAL4 HAT1 S1PR3 GRHL1 TNFSF18 ISG15 AK4

Column: 44319_2025_558_MOESM4_ESM.xlsx-Downregulated_genes_Spy-Unnamed_7
Genes (253): EPHB3 CD300LB MAGEF1 KLF2 PRCD CHST8 TBX6 ZNF362 SNAI3 FES FBXL16 AVPI1 TSC22D3 CBX7 SH2D3C PRR12 WDR88 RARA LRFN1 KMT5C MKNK2 ZNF688 CASTOR2 ZNF554 SMIM10L2A CASTOR1 CYGB RIMBP3 HVCN1 AKNA RGS4 ZNF774 AJM1 C12orf42 MAST1 METTL27 THAP8 SCIMP ZCCHC24 DUSP7 TMEM119 CRB1 SMAD6 ADRB1 ACKR2 CCDC9B EPHB4 ADAMTSL2 IGSF9 ADORA3 PMP22 CNR2 NR3C2 TMCC2 CDH5 SNPH RIN3 CCDC42 ZNF74 CD300A FGD3 FNDC10 GNAL GRAMD1B ZNF395 SCRT2 NHLRC4 CD248 SIGLEC15 HCN2 TMEM8B CNNM3 IL16 UNC5CL ZNF792 RNF166 MAMSTR NLRC4 CCDC87 IER5L SLAMF6 RTN4RL1 NLRX1 TMEM86A OXER1 ZNF30 ZNF425 EHMT2 VSIR FRS3 ZFP64 CD244 OPRL1 SELPLG GUCY1A1 SLC7A8 TUBB4A IRAK1BP1 LYL1 THBD ZNF491 ANGPT4 TMEM204 CIITA RAB3D BTN3A3 CASS4 DENND2B RAB3A PROC FAM78A NRXN2 GAS2L1 MIEF2 TAL1 MROH6 STARD13 PKDREJ SLC29A3 YPEL3 DBP RIN1 SOWAHD SLC46A3 GPBAR1 HYAL1 ADAMTS15 PCDH12 MYBPH ZFP36L2 S1PR4 ZNF500 SLC46A1 FRMD4A PAQR7 CBFA2T3 CCDC152 ZNF366 POFUT3 RHOBTB2 SPECC1 CASP2 SCTR KIAA0408 DHCR24 FAM110D RPGRIP1 FAM53B FRAT1 FSTL3 RUNX2 PAX9 ARRDC5 KLHDC8B IRAG1 PWWP2B LASP1NB ROBO4 FAXDC2 TMPRSS4 PAIP2B PLEKHG3 SLC40A1 MMRN2 GPR55 PRAG1 MYCL IFFO1 DAB2IP FAM117B PDK2 FAM117A ASPNAT PRX KCNE3 ZNF843 B4GAT1 COQ8A RCOR2 APOL4 WNT5B LPAR5 ZNF385C DTX4 GDPGP1 PRR33 IRF2BP2 MINDY1 AFAP1L2 CDKN1C IGSF22 NRIP2 FUT2 PTGDR2 NATD1 KCNJ5 CBX8 C2orf81 NFE2 OSBPL7 PSRC1 C16orf54 EHD3 KCNG2 NUDT18 CXCR2 LYPD3 BRICD5 KLHL30 SNX33 EXTL1 NUAK2 RNF125 SNX21 COL7A1 LINGO3 FAM131B ZNF575 ZMYM3 RGS14 DLX3 NOTCH1 KCNMB4 TSHZ1 PRAM1 ACACB KLHDC7A PEAK3 MC1R SLA SMTNL2 CCDC121 ORAI3 RTKN FRAT2 TRPV1 TTYH2 THEM6 FZD2 YPEL4 AKAP3 NOS2 ASCL1 PIK3IP1 KAZALD1 CD2 CIROZ NHSL2 DEPTOR C16orf86 WFS1 IRS2 FAM110B
